Source: Rummagene, which extracts columns of genes from supplementary tables. Genes are given as human symbols even where the study used another organism, and not in the table's order.

Genes (5): STRA8 STAG3 DMC1 SGO2 SYCP3
Column: fonc-09-00429.nxml--Genes; fonc-09-00429.nxml--Gene
Caption: the atypical lymphoid infiltrate was recorded for each sample and for all five genes (**Table 2**)  Results of MeiCT gene expression in lesional skin biopsy samples of patients with CTCLSTRA8STAG3SGO2SYCP3DMC1

Paper: PMC6554469
